Gene lists read by software from the paper's tables and supplementary files (Rummagene). Names were converted to human gene symbols, whatever the organism studied; row order is not kept.

Genes (30): HIVEP1, KIF21B, LRRC7, ITGA11, SPATA13, DMRT2, CSMD1, CDH13, DUSP6, TYRP1, FERMT3, NUAK1, ZNF615, IL16, HLA-DMA, ACOXL, SYNE1, ARSB, TGFB2, MICALL2, MTUS2, ITGA1, PARD3B, PALB2, ITGAE, TRPA1, NCKAP5, FSTL4, PKD1L2, ADCY2
Column: Data_Sheet_1.docx-0-Genes
Caption: Lists of the genes used in filtration  Click here for additional data file

Genes (33): CLCN3, SNX19, ALPK3, NOTCH4, CACNA1I, ZNF615, SYNE1, ZNF318, PALB2, AMPD1, EPB41L3, RASGRP4, PARD3B, PRRC2A, BANK1, CTU2, KIF21B, TAF1C, NXPH4, SNAP91, CSMD1, EPHX2, FURIN, EHMT2, DPYD, HCN1, BTNL2, RIMS1, TSNARE1, NGEF, AUTS2, HLA-DMA, TNXB
Column: Data_Sheet_1.docx-1-Genes
Caption: Lists of the genes used in filtration  Click here for additional data file

Genes (17): GPC6, HLA-DMA, CDH13, SLCO3A1, PARD3B, KIF21B, SYNE1, PALB2, DPP10, CSMD1, ITGA11, ELN, MAN2A2, SLC6A4, ZNF615, CDH9, DMRT2
Column: Data_Sheet_1.docx-2-Genes; fgene-11-548559.nxml--Genes
Caption: Lists of the genes used in filtration  Click here for additional data file

Paper: PMC7770135
